Gene lists read by software from the paper's tables and supplementary files (Rummagene). Names were converted to human gene symbols, whatever the organism studied; row order is not kept.

Genes (114): AFF3, AKTIP, ANLN, APP, ARID4B, ATF6, BAMBI, BAX, BBC3, BCL2, BCL2L1, BCL2L2, BCL6, BNIP2, BSG, CCKBR, CCN2, CCND1, CCNE1, CCNE2, CCNF, CDC14A, CDC25A, CDKN1A, CHEK1, COL1A2, CREB1, CRIM1, CRP, E2F1, E2F2, E2F3, FASLG, FBXO33, FBXW7, FGF2, FGF7, FGFR1, FLT3, FOXO1, GRB10, GRB2, HBP1, HMGA2, IFI16, IGF1, IGF1R, IGF2BP1, IGF2BP2, IGF2BP3, IGFBP5, IKZF1, IL6, ITGA5, ITGB3, KIF23, KITLG, KRAS, MAP4K4, MAPK3, MAPK7, MAPRE1, MDM2, MEF2C, MICA, MMP3, MYC, NF1, NFIA, OSBPL2, OSBPL8, PCGF1, PDCD4, PDPK1, PIK3R1, PKD2, PLK1, PMAIP1, PPARG, PRC1, PRDM1, PTEN, PXN, RAF1, RB1, RECK, RFFL, RUNX1, RUNX2, SERPINB5, SLC12A1, SOD3, SPI1, SPRY1, SRF, STAT3, TCF21, TGFBR1, TGFBR2, THRB, TIMP3, TLR3, TNF, TOP2A, TP63, TPM1, TRPS1, TWF1, UCP2, WEE1, WNT3A, ZEB1, ZEB2, ZYX
Column: oncotarget-08-42712-s003.docx-0-Symbol
Caption: expert findings and experimentally observed, 118 targets of the top 20 miRNAs were identified (**Supplementary Table 4**)

Paper: PMC5522100
